Paper: PMC7212852
Source: Rummagene, which extracts columns of genes from supplementary tables. Genes are given as human symbols even where the study used another organism, and not in the table's order.

Column: vdz029_suppl_supplementary_table_2.xlsx-filtered_hits_by_CV-Unnamed_0
Caption: 730 proteins for the Human-annotated data set and 510 for the mouse-annotated data set (**Supplementary Tables 2**)  Click here for additional data file
Genes (719): AASDHPPT ABAT ABCD3 ABHD12 ACAA1 ACADVL ACAT1 ACAT2 ACBD5 ACIN1 ACO2 ACOX1 ACP1 ACSL3 ACTB ACTL6A ACTN2 ACTN4 ACTR1A ACTR2 ADD1 ADD2 ADGRG1 ADNP AHCY AIFM1 AIMP1 AKR1A1 AKR1B1 ALDH3A2 ALDH5A1 ALDH6A1 ALDH7A1 ALDH9A1 ALDOA ALDOC ANP32A ANXA1 ANXA4 ANXA5 ANXA6 AP1G1 AP2B1 AP2M1 API5 APOE APOL2 APP ARCN1 ARF3 ARF4 ARF6 ARHGEF2 ARHGEF6 ARL3 ARL6IP5 ARPC2 ARPC4-TTLL3 ATIC ATP1A2 ATP5F1B ATP5F1C ATP5PD ATP5PO ATP6V0A1 ATP6V0D1 ATP6V1C1 ATP6V1D ATP6V1E1 ATXN10 ATXN2L BAX BCAN BCAP31 BCLAF1 BDH2 BLVRA C1QBP CA2 CAB39 CADM4 CALD1 CALM1 CALR CAMK2G CANX CAP1 CAPG CAPN2 CAPZB CASP3 CAT CBR1 CBR3 CCAR2 CCDC124 CCDC47 CCDC93 CCT2 CCT6A CCT7 CCT8 CD276 CD9 CDC37 CDC5L CDK6 CDKN2AIP CEP41 CIRBP CKAP4 CKAP5 CKB CLCC1 CLIC1 CLIC4 CLIP2 CLTB CLU CNDP2 CNN3 CNP COPA CORO1B CORO1C COX4I1 CPNE3 CPT1A CRIP2 CRK CRMP1 CRYZ CS CSE1L CSNK2A1 CSNK2A2 CSPG4 CSRP1 CST3 CTNNB1 CTNND1 CTNND2 CTSD CTTN CYB5R3 CYP51A1 DARS1 DBI DDAH1 DDAH2 DDOST DDRGK1 DDX1 DDX17 DDX39B DDX3X DDX5 DDX6 DECR1 DEK DHRS7 DHX9 DLD DLG1 DLST DNAJA1 DNAJA2 DNM1 DNM1L DNM3 DPYSL2 DPYSL3 DPYSL5 DTD1 DTYMK DYNC1H1 DYNC1LI1 DYNC1LI2 ECH1 ECI1 EDF1 EEA1 EEF1A2 EEF1B2 EEF1G EEF2 EFHD2 EGFR EHD3 EIF2AK2 EIF2S1 EIF2S2 EIF2S3 EIF3A EIF3CL EIF3D EIF3E EIF3F EIF3I EIF3J EIF3L EIF4A1 EIF4A3 EIF4H ELAVL1 EMC2 EMD ENDOD1 ENO1 ENO3 EPB41L2 EPRS1 EPS15L1 ERP29 ERP44 ESD ETFB EWSR1 EXOC4 EZR FABP7 FAF2 FARSA FARSB FASN FGFR3 FHL1 FKBP3 FLNA FLNC FMR1 FSCN1 FTH1 FUBP3 G3BP1 GALK1 GANAB GAP43 GAPDH GATM GDI1 GDI2 GET3 GFAP GGCT GGH GIT1 GLIPR2 GLOD4 GLTP GLUD1 GLUL GMFB GNAI2 GNAS GNB1 GNB2 GNL1 GOT2 GPC1 GPD2 GPS1 GSDME GSTK1 GSTM3 GSTP1 GTF2I H1-0 H1-10 H1-2 H1-5 H4C1 HADHA HADHB HARS1 HCFC1 HDGFL2 HDLBP HEPACAM HGS HIBCH HLA-A HMGB2 HMGCS1 HNRNPA0 HNRNPA1 HNRNPAB HNRNPC HNRNPD HNRNPF HNRNPH1 HNRNPH2 HNRNPM HNRNPR HNRNPU HNRNPUL1 HP1BP3 HPCAL4 HPRT1 HSD17B10 HSD17B12 HSD17B4 HSDL2 HSP90AA1 HSP90AB1 HSP90B1 HSPA1B HSPA4 HSPA5 HSPA6 HSPA8 HSPB1 HSPD1 HYOU1 IDH1 IDH2 IDH3G IGF2BP3 ILF2 ILF3 IMMT IPO7 IQGAP1 ITGAV ITGB1 KARS1 KHDRBS1 KHSRP KIF5B KRT1 KRT10 KRT14 KRT16 KRT2 KRT5 KRT6B KRT9 KTN1 LAP3 LASP1 LDHA LDHB LETM1 LGALS1 LGALS3 LIMA1 LMAN2 LMNA LMNB1 LMNB2 LNPK LOC102724023 LOC102724594 LONP1 LRPPRC LRRC47 MACF1 MACROH2A1 MAOB MAP1B MAP2 MAPK1 MAPRE1 MARCKS MATR3 MCCC2 MCM2 MCM3 MCM4 MCM5 MCM6 MCM7 MDH1 MDH2 MLEC MRE11 MSN MT-CO2 MTA1 MTA2 MTCL3 MTDH MTHFD1 MYEF2 MYH10 MYH9 MYL12A NACA NADK2 NAGK NBN NCAM1 NCAN NDRG2 NDUFA12 NDUFS7 NDUFV1 NES NIPSNAP1 NONO NOP56 NOP58 NOVA1 NPEPPS NPM1 NUCLEOLIN NUDC NUDCD2 NUMA1 NUP35 NUP93 OCIAD2 OLA1 OPA1 OSBP OXCT1 P2RX4 P4HB PABPC1 PAFAH1B1 PAFAH1B3 PAICS PAK2 PANK4 PARK7 PARP1 PCNP PDAP1 PDCD6 PDHB PDIA3 PDIA4 PDIA6 PDLIM5 PDS5A PEA15 PEBP1 PEPD PFDN2 PFN1 PFN2 PGAM1 PGD PGK1 PGM1 PGRMC1 PHB2 PHGDH PIP4K2B PKM PLEC PLIN3 PLP1 PLXNB2 PNP POLDIP3 POU3F4 PPIA PPIB PPM1A PPM1G PPP1CB PPP2CB PPP2R1A PPP2R2A PPT1 PRDX2 PRDX3 PRDX5 PRDX6 PREX1 PRKAR2A PRKCSH PRKDC PRPF19 PRPF8 PRRC2A PSAT1 PSIP1 PSMA5 PSMA6 PSMB4 PSMB5 PSMC1 PSMC2 PSMC3 PSMC5 PSMC6 PSMD11 PSMD13 PSMD2 PSMD4 PSME2 PSMG1 PTBP1 PTPN11 PTPRZ1 PURB PYGB QDPR QKI RAB10 RAB13 RAB14 RAB1B RAB21 RAB3A RAB3D RAB5B RAB5C RAB7A RAB8B RAC1 RACK1 RAN RANBP3 RANGAP1 RARS1 RAVER1 RBBP4 RBM14 RBMX RCC2 REEP5 RFC3 RHOA RHOB RHOG RPA1 RPL12 RPL13 RPL14 RPL15 RPL18 RPL23 RPL24 RPL27 RPL28 RPL29 RPL34 RPL4 RPL6 RPL7 RPL8 RPLP0 RPN1 RPS10 RPS13 RPS17 RPS19 RPS2 RPS21 RPS3 RPS3A RPS4X RPS6 RPS7 RPS8 RPS9 RPSA RRBP1 RTCB RTN4 RTRAF RUFY3 RUVBL2 SAE1 SAFB SAMHD1 SARNP SARS2 SCARB2 SCD5 SCFD1 SCP2 SCRIB SCRN1 SEC13 SEC14L2 SEC16A SEC31A SERBP1 SERPINB6 SERPINH1 SETSIP SF3A1 SF3A3 SF3B2 SF3B4 SFPQ SFXN1 SH3GL1 SH3PXD2B SHMT2 SLC1A4 SLC25A5 SLC25A6 SMARCA5 SMARCC2 SMC1A SNAP91 SND1 SNRNP200 SNRNP70 SNRPA SNRPA1 SNRPB SNRPD2 SNRPD3 SNRPF SNX1 SNX2 SNX3 SNX5 SPCS3 SPTAN1 SPTBN1 SRI SRP14 SRP68 SRRT SRSF3 SRSF6 SRSF7 SSB SSR4 SSRP1 STAT3 STAU1 STIP1 STMN1 STMN2 STRAP STRN STRN4 STXBP1 SUB1 SUCLG1 SUCLG2 SUGP2 SYNGR1 SYNJ1 SYT1 TAGLN2 TALDO1 TBCA TCEA1 TCP1 TFRC THOP1 THRAP3 TIGAR TIMM44 TIPRL TJP1 TKT TMX1 TOMM22 TOP1 TOR1AIP1 TPD52L2 TPI1 TPM4 TPPP3 TPR TRAFD1 TRAP1 TRIM28 TSLIG3B TUBB TUBB2A TUBB2B TUBB3 TUBB4A TUBB4B TUBB8 TUFM TWF1 TWF2 TXLNA U2AF2 UBA1 UBA2 UBE2M UBE2N UGDH UGP2 UHRF1 UPF1 UQCRC1 UQCRC2 USO1 USP14 USP9X VAPA VAPB VCL VCP VCPIP1 VDAC1 VIM VSNL1 VTA1 WARS1 WBP11 WBP2 WDR1 WDR5 XPO1 XRCC5 XRCC6 YKT6 YTHDF3 YWHAE YWHAG ZC3HAV1 ZFR ZNF326 ZW10

Column: vdz029_suppl_supplementary_table_7.xlsx-Sheet1-gene; vdz029_suppl_supplementary_table_7.xlsx-Sheet1-Gene
Caption: AngioScores, most of the identified protein potential biomarkers were expressed in the core area (**Supplementary Table 7**)  Click here for additional data file
Genes (20): ANP32A ANXA1 CD9 CSPG4 DDAH1 DLG1 ENO1 EZR FABP7 FSCN1 HEPACAM IDH1 IDH2 MAPK1 PEBP1 PRDX2 PREX1 RHOB TJP1 TUBB3

Column: vdz029_suppl_supplementary_table_4.xlsx-ttest_best_hits_padj_0_01-gene
Caption: Human proteins were found upregulated in the invasive area and 118 in core area (**Supplementary Table 4**)  Click here for additional data file
Genes (151): ABAT ACAT1 ACO2 ALDH3A2 ALDH6A1 ALDH7A1 ALDH9A1 ALDOA ANP32A ANXA1 ANXA5 AP2B1 APOE ATP1A2 ATP5PO ATP6V0A1 ATP6V0D1 ATP6V1C1 ATP6V1E1 BCAP31 CA2 CAMK2G CBR1 CBR3 CD9 CLIP2 CNDP2 CNP CPNE3 CPT1A CRYZ CS CSPG4 CSRP1 DARS1 DDAH1 DDX17 DDX6 DECR1 DLG1 DLST DNM1 DNM1L ECH1 ECI1 EEA1 EHD3 EIF4A3 ENO1 EPB41L2 ESD ETFB EZR FABP7 FARSA FHL1 FLNC FSCN1 GATM GDI1 GDI2 GFAP GLIPR2 GLUL GNAI2 GNB1 GNB2 GPD2 GSDME GSTK1 H1-10 H1-2 H1-5 HEPACAM HIBCH HNRNPA0 HSD17B4 HSPA4 IDH1 IDH2 ILF2 LDHB LMNB1 LMNB2 MACROH2A1 MAOB MAP2 MAPK1 MARCKS MDH2 MRE11 MT-CO2 MTCL3 MTHFD1 NCAM1 NDUFV1 NIPSNAP1 PCNP PDLIM5 PDS5A PEBP1 PEPD PGK1 PGM1 PGRMC1 PLP1 POU3F4 PPP2R1A PPP2R2A PRDX2 PRDX6 PREX1 PRKCSH PSMD4 PTBP1 PURB RAB3A RCC2 RHOB RPA1 RPL14 RPN1 RTN4 SEPTIN8 SERPINB6 SF3B2 SFXN1 SNAP91 SNX3 SPTBN1 SRI SRSF7 STXBP1 SYNGR1 SYNJ1 SYT1 TALDO1 TJP1 TKT TMX1 TOR1AIP1 TPI1 TRIM28 TUBB3 TUBB4A UPF1 UQCRC1 VCP VCPIP1 VSNL1 YWHAG
